Paper: PMC11604762
Gene lists read by software from the paper's tables and supplementary files (Rummagene). Names were converted to human gene symbols, whatever the organism studied; row order is not kept.

Column: 41598_2024_Article_75538.nxml-Table_3-Gene_markers
Genes (17): ADAM28, CCL2, CCR8, CD163, CD180, CD27, CD68, CD79B, CD86, CXCR6, GATA3, IL10, IL1A, MS4A4A, PMCH, TGFB1, VSIG4

Column: 41598_2024_75538_MOESM2_ESM.xlsx-Inflammatory_activation_geneset-Genes
Genes (100): AIF1, ARHGAP15, C1QA, C1QB, CCL5, CCR1, CCR2, CCR7, CD163, CD2, CD3D, CD48, CD53, CD74, CORO1A, CSF2RB, CXCL10, CXCL11, CXCL9, DOCK2, FCER1G, FGL2, GBP1, GMFG, GZMA, GZMK, HCK, HCLS1, HFE, HLA-A, HLA-B, HLA-C, HLA-DMA, HLA-DMB, HLA-DOA, HLA-DOB, HLA-DPA1, HLA-DPB1, HLA-DQA1, HLA-DQA2, HLA-DQB1, HLA-DQB2, HLA-DRA, HLA-DRB1, HLA-DRB3, HLA-DRB4, HLA-DRB5, HLA-E, HLA-F, HLA-G, IFI30, IFI44, IFI44L, IFIT1, IFIT3, IGDCC3, IGSF1, IGSF11, IGSF21, IGSF22, IGSF5, IGSF6, IGSF8, IL10RA, IL2RG, IL7R, INPP5D, IRF8, ISLR2, ITGB2, KLRK1, LAIR1, LAPTM5, LCK, LST1, MNDA, MS4A4A, MS4A6A, MX1, OAS1, OAS2, OAS3, PIK3CD, PTPRC, RAC2, RNASE6, RSAD2, SAMSN1, SELL, SELPLG, SH2D1A, SLA, SLAMF1, SLC7A7, SLCO2B1, STAT1, STAT4, TAP1, TFEC, TYROBP

Column: 41598_2024_75538_MOESM2_ESM.xlsx-Inflammation-related_pathways-IL_6_signaling_pathway; 41598_2024_75538_MOESM2_ESM.xlsx-Inflammation-related_pathways-JAK_STAT_signaling_pathway
Genes (87): A2M, ACVR1B, ACVRL1, BAK1, CBL, CCL7, CCR1, CD14, CD36, CD38, CD44, CD9, CNTFR, CRLF2, CSF1, CSF2, CSF2RA, CSF2RB, CSF3R, CXCL1, CXCL10, CXCL11, CXCL13, CXCL3, CXCL9, DNTT, EBI3, FAS, GRB2, HAX1, HMOX1, IFNAR1, IFNGR1, IFNGR2, IL10RB, IL12RB1, IL13RA1, IL15RA, IL17RA, IL17RB, IL18R1, IL1B, IL1R1, IL1R2, IL2RA, IL2RG, IL3RA, IL4R, IL6, IL6ST, IL7, IL9R, INHBE, IRF1, IRF9, ITGA4, ITGB3, JUN, LEPR, LTB, LTBR, MAP3K8, MYD88, OSMR, PDGFC, PF4, PIK3R5, PIM1, PLA2G2A, PTPN1, PTPN11, PTPN2, REG1A, SOCS1, SOCS3, STAM2, STAT1, STAT2, STAT3, TGFB1, TLR2, TNF, TNFRSF12A, TNFRSF1A, TNFRSF1B, TNFRSF21, TYK2

Column: 41598_2024_75538_MOESM2_ESM.xlsx-Inflammation-related_pathways-JNK_pathway
Genes (174): ADORA2B, AGER, AIDA, AMBP, ANKRD6, APP, ARHGEF6, ATF2, AXIN1, BIRC7, CARD9, CASR, CCL19, CCL21, CCN2, CCR7, CD27, CDC42, CDC42EP5, COPS5, CRACR2A, CRKL, CYLD, DAB2IP, DACT1, DAXX, DIXDC1, DNAJA1, DUSP10, DUSP15, DUSP16, DUSP19, DUSP22, DUSP3, DUSP9, EDA2R, EDAR, EGFR, EPHB1, ERCC6, F2RL1, FCGR2B, FGF19, FKTN, FLT4, FZD7, GADD45A, GADD45B, GADD45G, GPS1, GPS2, GRIK2, GSTP1, HACD3, HDAC3, HIPK2, HIPK3, HMGB1, HRAS, IGF1R, IL1A, IL1B, IRAK1, IRAK4, ITCH, KLHL31, LRRK2, LTBR, MAGI3, MAP2K4, MAP2K7, MAP3K10, MAP3K11, MAP3K12, MAP3K13, MAP3K20, MAP3K5, MAP3K7, MAP4K1, MAP4K2, MAP4K3, MAP4K4, MAPK10, MAPK8, MAPK8IP1, MAPK8IP2, MAPK8IP3, MAPK9, MARVELD3, MBIP, MDFIC, MECOM, MEN1, MFHAS1, MINK1, MMP8, MTURN, MYD88, NAIP, NCF1, NCOR1, NFKB1, NOD1, NOD2, NOX1, NPHS1, NPPA, PAFAH1B1, PDCD4, PER1, PHLPP1, PINK1, PJA2, PLCB1, PRKN, PTGER4, PTK2B, PTPN22, PYCARD, RAP2A, RASGRP1, RASSF2, RB1CC1, RIPK1, RIPK2, ROR2, SDCBP, SEMA3A, SERPINB3, SERPINF2, SFRP1, SFRP2, SH2D3A, SH2D3C, SH3RF1, SH3RF2, SH3RF3, SIRPA, SLAMF1, SMAD3, STK3, STRADB, TAOK1, TAOK2, TAOK3, TGFBR3, TIRAP, TLR3, TLR4, TLR7, TLR9, TNF, TNFRSF19, TNFSF11, TNIK, TPD52L1, TRAF1, TRAF2, TRAF3, TRAF4, TRAF5, TRAF6, TRIB1, TRPV4, ULK4, UNC5CL, WNT16, WNT5A, WNT7A, WNT7B, XIAP, ZMYND11, ZNF622, ZNF675

Column: 41598_2024_75538_MOESM2_ESM.xlsx-Inflammation-related_pathways-TGF_Beta_pathway
Genes (54): ACVR1, APC, ARID4B, BCAR3, BMP2, BMPR1A, BMPR2, CDH1, CDK9, CDKN1C, CTNNB1, ENG, FKBP1A, FNTA, FURIN, HDAC1, HIPK2, ID1, ID2, ID3, IFNGR2, JUNB, KLF10, LEFTY2, LTBP2, MAP3K7, NCOR2, NOG, PMEPA1, PPM1A, PPP1CA, PPP1R15A, RAB31, RHOA, SERPINE1, SKI, SKIL, SLC20A1, SMAD1, SMAD3, SMAD6, SMAD7, SMURF1, SMURF2, SPTBN1, TGFB1, TGFBR1, TGIF1, THBS1, TJP1, TRIM33, UBE2D3, WWTR1, XIAP

Column: 41598_2024_75538_MOESM2_ESM.xlsx-Inflammation-related_pathways-NF_KappaB_signaling_pathway
Genes (200): ABCA1, ACKR3, AREG, ATF3, ATP2B1, B4GALT1, B4GALT5, BCL2A1, BCL3, BCL6, BHLHE40, BIRC2, BIRC3, BMP2, BTG1, BTG2, BTG3, CCL2, CCL20, CCL4, CCL5, CCN1, CCND1, CCNL1, CCRL2, CD44, CD69, CD80, CD83, CDKN1A, CEBPB, CEBPD, CFLAR, CLCF1, CSF1, CSF2, CXCL1, CXCL10, CXCL11, CXCL2, CXCL3, CXCL6, DENND5A, DNAJB4, DRAM1, DUSP1, DUSP2, DUSP4, DUSP5, EDN1, EFNA1, EGR1, EGR2, EGR3, EHD1, EIF1, ETS2, F2RL1, F3, FJX1, FOS, FOSB, FOSL1, FOSL2, FUT4, G0S2, GADD45A, GADD45B, GCH1, GEM, GFPT2, GPR183, HBEGF, HES1, ICAM1, ICOSLG, ID2, IER2, IER3, IER5, IFIH1, IFIT2, IFNGR2, IL12B, IL15RA, IL18, IL1A, IL1B, IL23A, IL6, IL6ST, IL7R, INHBA, IRF1, IRS2, JAG1, JUN, JUNB, KDM6B, KLF10, KLF2, KLF4, KLF6, KLF9, KYNU, LAMB3, LDLR, LIF, LITAF, MAFF, MAP2K3, MAP3K8, MARCKS, MCL1, MSC, MXD1, MYC, NAMPT, NFAT5, NFE2L2, NFIL3, NFKB1, NFKB2, NFKBIA, NFKBIE, NINJ1, NR4A1, NR4A2, NR4A3, OLR1, PANX1, PDE4B, PDLIM5, PER1, PFKFB3, PHLDA1, PHLDA2, PLAU, PLAUR, PLEK, PLK2, PLPP3, PMEPA1, PNRC1, PPP1R15A, PTGER4, PTGS2, PTPRE, PTX3, RCAN1, REL, RELA, RELB, RHOB, RIGI, RIPK2, RNF19B, SAT1, SDC4, SERPINB2, SERPINB8, SERPINE1, SGK1, SIK1, SLC16A6, SLC2A3, SLC2A6, SMAD3, SNN, SOCS3, SOD2, SPHK1, SPSB1, SQSTM1, STAT5A, TANK, TAP1, TGIF1, TIPARP, TLR2, TNC, TNF, TNFAIP2, TNFAIP3, TNFAIP6, TNFAIP8, TNFRSF9, TNFSF9, TNIP1, TNIP2, TRAF1, TRIB1, TRIP10, TSC22D1, TUBB2A, VEGFA, YRDC, ZBTB10, ZC3H12A, ZFP36
